Paper: PMC11196618
Gene lists read by software from the paper's tables and supplementary files (Rummagene). Names were converted to human gene symbols, whatever the organism studied; row order is not kept.

Column: fonc-14-1399544.nxml-Table_1-Targets
Genes (7): CD19 TNFRSF8 CD33 ERBB2 TNFRSF17 IL3RA CD22
